Paper: PMC12719869
Gene lists read by software from the paper's tables and supplementary files (Rummagene). Names were converted to human gene symbols, whatever the organism studied; row order is not kept.

Column: EHF2-12-4108-s003.xlsx-GTGs-Glycosyltransferase_genes
Genes (226): A3GALT2, A4GALT, A4GNT, ABO, ALG1, ALG10, ALG10B, ALG11, ALG12, ALG13, ALG14, ALG1L2, ALG2, ALG3, ALG5, ALG6, ALG8, ALG9, B3GALNT1, B3GALNT2, B3GALT1, B3GALT2, B3GALT4, B3GALT5, B3GALT6, B3GAT1, B3GAT2, B3GAT3, B3GLCT, B3GNT2, B3GNT3, B3GNT4, B3GNT5, B3GNT6, B3GNT7, B3GNT8, B3GNT9, B4GALNT1, B4GALNT2, B4GALNT3, B4GALNT4, B4GALT1, B4GALT2, B4GALT3, B4GALT4, B4GALT5, B4GALT6, B4GALT7, C1GALT1, C1GALT1C1, CERCAM, CHPF, CHPF2, CHSY1, CHSY3, COLGALT1, COLGALT2, CSGALNACT1, CSGALNACT2, DAD1, DDOST, DPAGT1, DPM1, DPM2, DPM3, EIF2B3, EIF2B5, EOGT, EXT1, EXT2, EXTL1, EXTL2, EXTL3, FUCA1, FUCA2, FUT1, FUT2, FUT3, FUT4, FUT5, FUT6, FUT7, FUT8, FUT9, GAL, GALC, GALNT1, GALNT10, GALNT11, GALNT12, GALNT13, GALNT14, GALNT15, GALNT16, GALNT17, GALNT18, GALNT2, GALNT3, GALNT4, GALNT5, GALNT6, GALNT7, GALNT8, GALNT9, GALNTL5, GALNTL6, GALT, GBGT1, GCNT1, GCNT2, GCNT3, GCNT4, GCNT7, GGTA1, GLA, GLB1, GLT1D1, GLT6D1, GLT8D1, GLT8D2, GXYLT1, GXYLT2, GYG1, GYG2, GYS1, GYS2, HAS1, HAS2, HAS3, LARGE1, LARGE2, LFNG, MAN1A1, MAN1A2, MAN1B1, MAN1C1, MAN2A1, MAN2A2, MANBA, MFNG, MGAT1, MGAT2, MGAT3, MGAT4A, MGAT4B, MGAT4C, MGAT5, MGAT5B, NAGA, NEU1, NEU2, NEU3, NEU4, OGT, PIGA, PIGB, PIGC, PIGH, PIGM, PIGP, PIGQ, PIGV, PIGX, PIGY, PIGZ, PLOD3, POFUT1, POFUT2, POFUT3, POFUT4, POGLUT1, POGLUT2, POGLUT3, POMGNT1, POMGNT2, POMT1, POMT2, PYGB, PYGL, PYGM, QTGAL, QTMAN, RFNG, RPN1, RPN2, ST3GAL1, ST3GAL2, ST3GAL3, ST3GAL4, ST3GAL5, ST3GAL6, ST6GAL1, ST6GAL2, ST6GALNAC1, ST6GALNAC2, ST6GALNAC3, ST6GALNAC4, ST6GALNAC5, ST6GALNAC6, ST8SIA1, ST8SIA2, ST8SIA3, ST8SIA4, ST8SIA5, ST8SIA6, STT3A, STT3B, UGCG, UGGT1, UGGT2, UGT1A6, UGT1A8, UGT2A1, UGT2B10, UGT2B11, UGT2B15, UGT2B17, UGT2B28, UGT2B4, UGT2B7, UGT3A1, UGT3A2, UGT8, XXYLT1, XYLT1, XYLT2
